Paper: PMC9649611 (part 2 of 2)
Gene lists read by software from the paper's tables and supplementary files (Rummagene). Names were converted to human gene symbols, whatever the organism studied; row order is not kept.

Column: ACEL-21-e13723-s002.xlsx-Table_S6-ADGRB3
Genes (165): SV2A CST3 CADM2 RPL23A SPP1 TUBA1A NEGR1 TIMP2 FGFR1 ZNF385B ITM2C CNTN5 SPATA6 NPAS3 APLP1 DOCK10 PLCB1 NRN1 IL1RAPL1 SNCG CSPG5 RPL21 RHBDD2 PDE1A ANKS1B PPFIA2 CNTN3 PHACTR1 RORA TAC1 ADGRL3 RGMA FGF14 LRRTM4 GALNT13 GRM5 NRG1 TMEM178B PLP1 PDE4D SPARCL1 AK5 RAP1GAP GALNTL6 RBMS3 NRG3 ZBTB20 MOBP SOX2 PPP2R2B DCLK1 TSPAN7 RGS6 NPTXR KCTD16 DPP6 PSAP STXBP5L ENC1 HSP90B1 ASIC2 DLG2 GPC5 ARL15 MYRIP ZEB2 DPP10 GRIA4 SLC5A11 LINGO1 SLC22A17 CRYM TUBB2B P2RY12 ADGRV1 THY1 BCAS1 TMEM132D CREB5 NCDN PRNP KALRN TMTC4 GRM7 LSAMP ETNPPL ROBO2 MFGE8 KCND2 RPL35 RPL15 HSP90AA1 PDE4B CANX RBFOX1 CHGB NELL1 RGS7 SLC12A2 ATP1B1 GAD1 CNTNAP2 ITM2B SLC12A5 CCK GRM3 P2RY13 DSCAM ST18 RPS25 NLGN1 DYNLL1 LDB2 RPS3A QDPR MAGI2 ST6GALNAC5 LY6H NRXN1 ARHGAP32 CD81 SF3B1 TENM2 EIF4A2 MYRF RPS6 LRRC7 APOE GDI1 PTPRT KCNB2 NRXN3 ERBB4 EPHA6 GRIN1 SCG3 GRID2 CDH12 PTPRG NAV2 ADCY2 RPL13 CCSER1 EPHB6 THRB CNTNAP5 SLC6A1 PPP1R14A KCNIP4 LANCL1 CTNNA2 THSD7A MSMO1 SLC24A2 NALF1 CX3CL1 OPALIN MBD5 CTNNA3 WIF1 SLC1A4 PCDH7 ATRNL1 TMEM108 UNC5D

Column: ACEL-21-e13723-s002.xlsx-Table_S7-APP_coexist_protein
Genes (277): NCAN CAMK2A CNTN1 ATP2A2 ATP1A2 ATP2B4 ICAM5 H4C1 ECHS1 TUBA4A NHERF1 CKB NDUFS3 NAPB PPP3CA UBB GOT1 CAP2 UCHL1 PPIA VCAN NNT YWHAZ MT-CO2 PTPRZ1 ALDH6A1 MAP1B SEPTIN11 PHB1 ENO2 HSPA9 HSPA8 CKMT1A HNRNPK GNB1 LDHA IMMT PGAM1 PACSIN1 TUFM ALDH2 ADD1 MAP6 STMN1 NPEPPS ENO1 YWHAG DDAH1 ATP6V1A ACTB CORO1A RAB6A STX1B CS PRDX6 TNR MAPK3 LASP1 KBTBD11 FLOT1 PCSK1N WDR1 PCBP1 HADHA CLTC PSAT1 PEBP1 AP2A1 GAPDH CYFIP2 NRCAM PHGDH HSP90AA1 VCP FABP5 TUBB4B DLST CAMK2B PDHA1 FABP3 KRAS CLU GNB2 TPI1 SH3GL2 VSNL1 CRYAB SLC25A6 ACOT7 TPM1 FBXO2 DPYSL3 EPB41L1 C3 PRDX1 FH GNAO1 ABAT DYNC1H1 NCAM2 NSF FSCN1 PDHB TUBA1B LMNA HBB YWHAE SEPTIN8 APP CNP UBA1 ARHGDIA BASP1 VAMP2 NFASC VDAC1 NUCLEOLIN ANXA5 NDUFS1 YWHAB GNAQ MDH2 NEFH CA2 ATP8A1 MAP2 PYGM PRDX2 HSPA5 NEFM QDPR PPP3CB ATP1A3 KRT2 RTN4 RAB7A AK1 CFL1 DLAT CNDP2 ALDH1L1 C4A OXCT1 SYN2 SPTAN1 HK1 ALDOC MYO5A PARK7 ALDH9A1 GLUL HSPA1A ATP6V1H HSPD1 GOT2 SPTBN2 PLEC RAB5C ANK2 DLD SCRN1 TUBB4A ATP2B2 PRKCG SEPTIN7 ALDOA NEFL ATP6V0A1 DNAJB2 HBA1 AKR1B1 NCDN ATP5F1B SPTBN1 ATP5PO ATP1A1 PHB2 DCTN2 NCAM1 SV2A TUBB2A ATP6V1E1 PC PTGDS MAPK1 SYN1 TCP1 SNAP25 YWHAH APOE GLUD1 BSN DPYSL2 AHNAK PGM1 ALDH5A1 RAB3A PGK1 DSTN HADHB IDH3A EZR HEPACAM ATP5F1A PALM ACAT1 DNM1 ARF1 UQCRFS1 TUBB3 MBP SYNJ1 HNRNPA2B1 GAP43 KRT1 USP5 VIM MAP1A DCTN1 TPPP PKM MSN LDHB CBR1 GFAP GPI CTSD MAPT HSPE1 CCT8 SNAP91 ACO2 CALM2 STXBP1 VDAC2 DKK3 SYNGR3 MDH1 RPSA SEPTIN5 SIRPA MAOB EEF2 FASN HSP90AB1 EEF1A1 PPP2R1A ATP6V1B2 ATP1B1 SLC1A2 MTHFD1 PYGB IDH2 SRI SELENBP1 ALDH7A1 EPB41L3 BCAN UQCRC1 TKT YWHAQ TAGLN3 CAPZA2 TPM3 CRMP1 COX4I1 AMPH ANXA6 FTL PCMT1 IGSF8 INA RAB11A GDI1 HSPB1 AARS1 MYH10

Column: ACEL-21-e13723-s002.xlsx-Table_S7-TAU_coexist_protein
Genes (534): HSP90B1 HNRNPK DCTN2 ANK2 RPS6 FLOT1 CDC37 PPIA LMNA SERPINA3 CAP1 PARK7 VDAC2 HSPH1 UBA2 VAMP2 ANXA1 FTH1 PGRMC1 CDK5 PPP1R7 VIM MDH2 VCP HNRNPA3 NCAN TUFM PRKDC ATP5PF TUBB FARSA TARDBP CYFIP2 MT-CO2 PPP3CA GPD2 CFL1 CCT5 ATP5PD H2AC12 CKAP4 GOT2 PLP1 CA2 HSPD1 MYH10 GDI1 UQCRC1 TUBA1B YWHAH HYOU1 WDR1 DSTN CNP PIP HSPB1 EIF4A2 EPB41L3 PARP1 CEND1 HNRNPA2B1 SLC25A3 DYNC1H1 PPP3CB LDHB ABI1 DDX39B TRAP1 PCBP1 CAPZB CRMP1 GRIA2 TPI1 SNAP25 AKR1B1 SOD1 ATP6V0A1 PDHX ACAT1 S100A8 RPL31 SRI NAPG CBR1 ARF3 UBA1 PPP2R1A CCT6A USP5 ACTN4 GLO1 MAP1A RPS8 VCAN PRDX5 EEF1B2 GLUL PLEC PFKM MAP1LC3B EEF2 SDHB IGSF8 HSPE1 GSK3A ATP5MG CKMT1A HBB HBA1 MYEF2 PFN2 EEF1G GPHN PSMA3 PRKCG NRAS HNRNPU IDH2 PDHB PRDX1 APOE SPTBN1 ATP6V1H CD47 PRKAR2A MIF NUCB1 VCL TGM3 DBN1 PRKAR1A SFN SH3GL2 ATP5F1B ALDOA AK1 NASP COX5A SF3B3 CHMP4B SNAP91 CACNA2D1 CALML5 ATP5F1C DSC1 RUVBL2 MAP4 PURA PHB2 CNRIP1 MDH1 IDH3A GAPDH RPSA CASP14 PDIA6 SERPINB12 SV2A CALML3 HSPA4 PSAT1 H2AC4 SERPINB3 PYGB ADD1 DTD1 FXR1 ATP6V0D1 RPLP2 PHB1 CAND1 ALDH5A1 ATP1A3 GPM6A PSPC1 PSMD14 SSBP1 MATR3 CDSN AP2A1 FH RPS19 SH3BGRL MAP1B SET SLC25A12 PALM SLC12A5 HAPLN2 LDHA ALDH2 RPS14 PCCA MUCL1 ENO2 LGALS7 RPL22 COX5B DDX5 FARSB RIDA ANXA2 TUBB3 PLCB1 YARS1 PFN1 CCT7 KPNB1 RACK1 RPS18 PRDX6 TRIM28 INA CASP7 MAP6 MAP2 GFAP CAT PACSIN1 FASN CLTA RAB6B BCAN DCLK1 SRSF1 SYT1 YWHAE ARHGDIA TPPP ALDH7A1 HNRNPH3 HSPA6 CAMK2A SNCA FUS UBC SQSTM1 GDI2 EEF1D APOD GLS PSMA7 ARPC4 RPL7A MYL6 ELAVL4 DECR1 SFXN3 ATP5PO ATP1A2 S100A9 SUCLA2 TUBB4B NPM1 GRN HNRNPC RAB7A TCP1 SOD2 HSPA12A TPM1 PA2G4 NDUFS1 IMPA1 PHYHIP CPNE6 OPCML YWHAG PSMA5 GANAB FABP5 IMMT RPS3 DLST GPI NEFH HSPA4L UBB HSPA9 CCT3 HADHB PFKP RTN4 TUBB2A PKP1 SYN2 AHNAK CCAR2 LCN1 NPTN PABPC1 HNRNPD RBM14 STX1A MYO5A H1-2 TNR CRYM RAN ACO2 CYCS COX4I1 RPS28 ST13 HP1BP3 PGM2L1 HSPA8 FABP3 TUBA4A NME2 ICAM5 ATP1A1 NDRG2 ERP44 NCCRP1 JUP RPS20 GLUD1 AQP4 CALM1 MARCKS LYZ MYH9 TPM3 ATP2B1 ECHS1 NEFM LANCL1 RPS7 P4HB ATP6V1E1 HNRNPH1 AMPH CKB PGAM1 STIP1 PHGDH CLTB TMPO TOM1 ARL8A NRCAM CANX CFL2 CAP2 HSD17B10 NONO DNM1 RPL13A GSN NDUFS3 SYNJ1 NEFL SFPQ DSG1 SRSF2 ALDH6A1 PSMC2 SYNGAP1 DSP PSMD2 RPL15 SYN1 ILF3 YWHAB GGCT GOT1 TUBB4A PSAP CNTN1 RUFY3 ADD2 TXN NCAM1 YWHAQ CCT8 CLU SND1 HNRNPR KHSRP OXCT1 GNAO1 SBSN ABAT RPL13 CORO1A PSMB5 GSTP1 AP2A2 CAMK2B HSP90AA1 PEA15 NFASC DLAT NCDN STX1B YWHAZ TALDO1 ALDOC UQCRFS1 AZGP1 NPEPPS H2BC11 JCHAIN ACOT7 SRSF6 NACA TGM1 AARS1 DPYSL2 PGD LRPPRC QDPR COX6C PCSK1N VPS35 NSF CS HSPA1A POF1B H4C1 AP2S1 MBP DLD CTSD HNRNPA1 DEFA3 SIRPA PCMT1 RPL7 FSCN1 ALDH4A1 UCHL1 SPRR2B AHCYL1 ENO1 CLTC RBM39 ARG1 H3-7 CNDP2 LMNB1 GAP43 CHCHD3 RAB11A MAPT ATP6V1B2 MTHFD1 ATP1B1 RPL10A RNH1 ATP2A2 CCT2 VDAC1 RBMX IDH3B DPYSL4 EEF1A1 CCT4 APMAP SPTBN2 PGK1 HK1 SNCG PRKCSH PSMA6 AP2B1 ALDH9A1 PIN1 FUBP1 SRSF7 ACTB ATP6V1A HEPACAM LRRC47 HNRNPM GDA DDX17 DDB1 SCRN1 RPL8 RPS2 GRB2 LTF ETFB HSPA5 NDUFA2 EZR PKM SPTAN1 ATP5F1A ANXA6 ATP5F1D USP14 DDX1 BASP1 RAB3A DHX9 RPL12 MSN MAPK1 XRCC6 PTPRZ1 CRYZ PEBP1 RPL27 EPRS1 CMAS PDHA1 SLC1A2 CST3 XRCC5 TMSB4X TKT GNB1 DNM1L HSP90AB1 NUCLEOLIN SRPK2 LMNB2 PDXP CSTA NNT RPL11 HNRNPAB RPL4 PRDX2 NAPB STXBP1 CDS2 TRA2B RPL6 DMTN RPS3A

Column: ACEL-21-e13723-s002.xlsx-Table_S8-Unnamed_0
Genes (165): CCT8 PRNP ATP6V1D STMN1 PRRC2B DGKZ BEX4 LRP8 PGK1 ARF1 CHCHD10 RAC1 KCND2 NRN1 RAB3A FAIM2 CHGA MT-CO3 NDRG4 NR2F2 FAM131A PHYHIPL PGM2L1 PRKAR1B ATP5MC3 CTSD LY6H MAP1LC3A HSPA5 YWHAG LDHA GALNT9 MT-CYB STMN2 SLC25A3 SKP1 CADPS2 NALF1 UCHL5 THRA SV2B RBFOX1 SPTAN1 NDUFB9 OAZ1 GDI1 COXFA4 SV2A TIMP2 SYNE1 VAMP2 NEFL MT-ND4 HIVEP2 PPP2R1A SORBS2 ATP1B1 MT-CO2 MAGI2 MT-ND3 TUBA1A SNAP25 MSMO1 DIRAS2 GABRA5 GNAS CNIH3 TLL1 THY1 HK1 NRSN1 INPP5F DYNLL1 RGS4 TUBB3 PEG3 RELN KCNIP4 GRIN3A CALM3 SNCB DNAJA1 VSNL1 MT-ND2 DEGS1 MAP1A PCDH9 CNTN6 MT-ATP6 TUBB FAM171B ALDOC ATP6AP2 CDH12 SEMA3A UBA1 WDR19 LRRTM4 ACTB THSD7A UBE2QL1 PHYHIP ETV1 MTPN SMAP2 GRIA4 ATP5F1A TUBA4A SREBF2 CDKL5 CCK CADM2 YWHAB PGRMC1 FXYD6 IL1RAPL1 BNIP3 ENC1 SYT11 ADGRL3 SARAF SPHKAP MAP1B TUBB2B KLHL5 ELAVL4 CD99L2 MT-ND1 HMGCS1 PCLO PRMT2 MT-CO1 TAGLN3 CHD5 TRDN ACTG1 RIPOR2 FBXL16 RSPO3 RAP1GAP RASGRF1 EEF1A2 STXBP1 MT-ND5 KCNAB1 SYP AP2M1 NEUROD6 SYT1 SLC1A2 SMARCD3 ATP5F1B AP3D1 PNMA8A FAM163B NCDN TENM2 CRYM COX6A1 SYT4 YWHAH HSP90AA1 EIF4A2 USP22 CAMK2G
